Paper: PMC4930736
Source: Rummagene, which extracts columns of genes from supplementary tables. Genes are given as human symbols even where the study used another organism, and not in the table's order.

Column: v1.xml-Table_1-Gene
Genes (33): BCOR BRAF CDKN2A CIC EGFR ERBB2 ERBB3 FBXW7 FGFR2 FGFR3 GNAS HRAS IDH1 IDH2 KRAS MAP2K1 NFE2L2 NOTCH1 NRAS PIK3CA PIK3R1 PPP2R1A PTEN PTPN11 RAC1 RET RHOA SF3B1 SMAD4 SMARCA4 SPOP TP53 VHL

Column: v1.xml-Table_2-Gene
Genes (23): AP2B1 CAND1 CHEK2 CUL1 ERCC2 FSIP2 GNA13 GTF2I HDAC4 HLA-A KEAP1 KLF5 MAPK1 MSN MTOR NBPF10 PARG RANBP2 RASA1 RGPD3 SIRPB1 SMARCA2 TGFBR2

Column: v1.xml-Table_3-Gene
Genes (30): BCOR BRAF CDKN2A CIC EGFR ERBB2 FBXW7 FGFR2 FGFR3 GNAS HRAS IDH1 IDH2 KRAS MAP2K1 NFE2L2 NOTCH1 NRAS PIK3CA PIK3R1 PPP2R1A PTEN PTPN11 RET SF3B1 SMAD4 SMARCA4 SPOP TP53 VHL
